Paper: PMC10833390
Source: Rummagene, which extracts columns of genes from supplementary tables. Genes are given as human symbols even where the study used another organism, and not in the table's order.

Column: m-11-00045-sup1.pdf-22-C16
Genes (8): CD82, CKLF, MIEN1, NUCLEOLIN, POLR3F, POLR3G, POLR3H, TBL1XR1
